Paper: PMC11980251
Source: Rummagene, which extracts columns of genes from supplementary tables. Genes are given as human symbols even where the study used another organism, and not in the table's order.

Column: 12864_2025_Article_11547.nxml-Table_1-Unnamed_0; 12864_2025_Article_11547.nxml-Table_2-Gene; 12864_2025_Article_11547.nxml-Table_3-Unnamed_0; 12864_2025_11547_MOESM2_ESM.docx-0-Gene; 12864_2025_11547_MOESM2_ESM.docx-3-Unnamed_0; and 3 more
Genes (11): HLA-A, HLA-B, HLA-C, HLA-DPA1, HLA-DPB1, HLA-DQA1, HLA-DQB1, HLA-DRB1, HLA-DRB3, HLA-DRB4, HLA-DRB5

Column: 12864_2025_Article_11547.nxml-Table_4-Gene; 12864_2025_11547_MOESM2_ESM.docx-6-Gene
Genes (10): HLA-A, HLA-B, HLA-C, HLA-DPA1, HLA-DPB1, HLA-DQA1, HLA-DQB1, HLA-DRB1, HLA-DRB3, HLA-DRB4

Column: 12864_2025_Article_11547.nxml-Table_5-Gene; 12864_2025_11547_MOESM2_ESM.docx-7-Gene
Genes (10): HLA-A, HLA-B, HLA-C, HLA-DPA1, HLA-DPB1, HLA-DQA1, HLA-DQB1, HLA-DRB1, HLA-DRB3, HLA-DRB5

Column: 12864_2025_11547_MOESM2_ESM.docx-1-Gene
Genes (6): HLA-A, HLA-B, HLA-C, HLA-DPA1, HLA-DQA1, HLA-DQB1

Column: 12864_2025_11547_MOESM2_ESM.docx-2-Gene
Genes (5): HLA-DPB1, HLA-DRB1, HLA-DRB3, HLA-DRB4, HLA-DRB5
